Paper: PMC10858311
Source: Rummagene, which extracts columns of genes from supplementary tables. Genes are given as human symbols even where the study used another organism, and not in the table's order.

Column: MGG3-12-e2389-s001.xlsx-Sheet1-Gene_refGeneWithVer
Genes (12): DCC, BLTP1, GJB2, DNAH11, TMEM63A, CARD14, CNKSR2, SCN5A, SCN10A, ARMC5, SRRM2, ITPR1
